Paper: PMC12417778 (part 2 of 3)
Gene lists read by software from the paper's tables and supplementary files (Rummagene). Names were converted to human gene symbols, whatever the organism studied; row order is not kept.

Column: ADHM-14-0-s002.xlsx-Cocu_Cluster_4_st_vs_dyn-GeneId
Genes (312): A1BG, ACKR3, ACTA2, ACTG2, ADAMTS4, ADAMTSL3, AHR, AKR1C2, AKR1C3, AKT1, ALCAM, AMPH, ANGPTL4, ANGPTL7, AQP1, ARHGAP22, ARID5B, ASGR1, ASS1, ATOH8, ATP1B1, ATP6V0E2, BAMBI, BARX1, BCL3, BCL6, BDKRB1, BIRC3, BMP2, BNIP3, BTBD6, BTG2, BTG3, C11orf24, C11orf96, C1QTNF7, C1orf198, CAPS, CBR3, CCL2, CCN6, CD82, CD83, CDK2AP1, CEMIP, CENPF, CHI3L2, CITED4, CKB, CLIC3, CLU, CNFN, CNTN1, COL11A1, COL14A1, COL16A1, COLEC12, COMP, CPE, CPEB2, CRABP2, CREBRF, CRIM1, CRIP1, CRTAC1, CRYGS, CSGALNACT1, CSRP2, CTTNBP2NL, CTXN1, CXCL2, CXCL3, CYP1B1, CYP7B1, CYTL1, DDX3Y, DGKI, DLX5, DLX6, DNAJC12, DRAXIN, DSTN, DUSP2, DVL1, EDNRA, EIF4A2, ENDOD1, ENPP1, ERF, ERRFI1, F13A1, FAAH, FAT3, FBXO2, FBXO30, FGF1, FGF18, FGFBP2, FILIP1L, FLNA, FOS, FOXD1, FOXS1, FRZB, FXYD2, FXYD6-FXYD2, FZD1, GAL3ST4, GAS6, GCNA, GDF10, GEM, GGT5, GJB2, GPC4, GPM6B, GRIA3, H1-2, H1-4, H1-5, H2BC4, HACD4, HAPLN1, HDAC5, HEATR6, HES1, HILPDA, HSPB7, IBSP, ID4, IER3, IER5L, IFI27, IFI6, IFITM1, IFT20, IGFBP5, IGFL3, INHBA, INPP5A, IRAK2, IRF2, ITGB2, JDP2, JUN, KIAA1549L, KIF11, KLF5, KLHL21, KLRD1, KMT5A, LAMA4, LAMP5, LGALSL, LIMS2, LOX, MAFG, MALL, MAMDC2, MAP2K3, MAP3K8, MARCKSL1, MATN3, MBD2, MDK, MEDAG, MELTF, METRNL, MFAP5, MGP, MMP1, MMP13, MMP3, MMP7, MRPS24, MSC, MSMP, MT1F, MT1G, MT1X, NEK10, NEXN, NFATC1, NFATC2, NFE2L2, NFIL3, NFKBIA, NGEF, NKAIN4, NPR3, NR4A1, NR4A2, NTRK2, NUSAP1, ODC1, OLFML2B, OMD, OSGIN2, PAPPA, PCDH1, PCDH19, PCOLCE2, PCSK1N, PDLIM1, PEG10, PELI1, PIK3R3, PIM3, PKP1, PLAC9, PLEKHF1, PLEKHM2, PLXDC1, PM20D2, POLR2L, PPP1R14C, PPP1R3C, PRDM1, PRICKLE1, PRRX2, PRXL2A, PTGDS, PTGER2, PTHLH, PTX3, RAB12, RAMP1, RASD1, RBM3, RCAN1, RCAN2, REL, RGN, RGS10, RGS14, RHOB, RILPL1, RPL17, RPL34, RPL36A, RPL36A-HNRNPH2, RPL37, RPL37A, RPL38, RPL39, RPS10, RPS10-NUDT3, RPS21, RPS27, RPS28, RPS29, RSRP1, S100A1, S100A2, SAMD9, SANBR, SCARF2, SCD5, SCG2, SEC61G, SELENBP1, SERPINA1, SERPINA5, SERPINE2, SERPINI1, SF1, SFRP4, SLC16A9, SLC29A1, SLC2A4RG, SLC35E4, SLC7A2, SMOC1, SMS, SOX9, SPON2, SPP1, SPRY2, SPSB1, STEAP3, SUGCT, SYNE3, SYT11, TAGLN, TENT5A, THBS1, TJP2, TNFAIP3, TNFAIP8, TNFRSF21, TNFSF10, TNRC18, TOP2A, TPM1, TPM2, TPX2, TRIM47, TSC22D3, TSPAN15, TSTD1, UCHL1, URGCP-MRPS24, VCAM1, VCAN, WTAP, WWTR1, ZBTB21, ZNF267, ZNF33A, ZNF358, ZNF43, ZNF626

Column: ADHM-14-0-s002.xlsx-Cocu_Cluster_4_st_vs_dyn-Symbol
Genes (322): A1BG, ACKR3, ACTA2, ACTG2, ACTN1, ADAMTS4, ADAMTSL3, AHR, AKR1C2, AKR1C3, AKT1, ALCAM, AMPH, ANGPTL4, ANGPTL7, AQP1, ARHGAP22, ARID5B, ASGR1, ASS1, ATOH8, ATP1B1, ATP6V0E2, BAMBI, BARX1, BCL3, BCL6, BDKRB1, BIRC3, BMP2, BNIP3, BTBD6, BTG2, BTG3, C11orf24, C11orf96, C1QTNF7, C1orf198, CAPS, CBR3, CCL2, CCN6, CD81, CD82, CD83, CDK2AP1, CEMIP, CENPF, CHI3L2, CITED4, CKB, CLIC3, CLU, CNFN, CNTN1, COL11A1, COL14A1, COL16A1, COL1A1, COL1A2, COLEC12, COMP, CPE, CPEB2, CRABP2, CREBRF, CRIM1, CRIP1, CRTAC1, CRYGS, CSGALNACT1, CSRP2, CTTNBP2NL, CTXN1, CXCL2, CXCL3, CYP1B1, CYP7B1, CYTL1, DDX3Y, DGKI, DLX5, DLX6, DNAJC12, DRAXIN, DSTN, DUSP2, DVL1, EDNRA, EIF4A2, ENDOD1, ENPP1, ERF, ERRFI1, F13A1, FAAH, FAT3, FBXO2, FBXO30, FGF1, FGF18, FGFBP2, FILIP1L, FLNA, FOS, FOXD1, FOXS1, FRZB, FXYD2, FXYD6-FXYD2, FZD1, GAL3ST4, GAS6, GCNA, GDF10, GEM, GGT5, GJB2, GPC4, GPM6B, GRIA3, H1-2, H1-4, H1-5, H2AC18, H2AC19, H2BC4, HACD4, HAPLN1, HDAC5, HEATR6, HES1, HILPDA, HSPB7, IBSP, ID4, IER3, IER5L, IFI27, IFI6, IFITM1, IFT20, IGFBP5, IGFL3, INHBA, INPP5A, IRAK2, IRF2, ITGB2, JDP2, JUN, KIAA1549L, KIF11, KLF5, KLHL21, KLRD1, KMT5A, LAMA4, LAMP5, LGALSL, LIMS2, LOX, MAFG, MALL, MAMDC2, MAP2K3, MAP3K8, MARCKSL1, MATN3, MBD2, MDK, MEDAG, MELTF, METRNL, MFAP5, MGP, MMP1, MMP13, MMP3, MMP7, MRPS24, MSC, MSMP, MT-ND3, MT1F, MT1G, MT1X, NEK10, NEXN, NFATC1, NFATC2, NFE2L2, NFIL3, NFKBIA, NGEF, NKAIN4, NPR3, NR4A1, NR4A2, NTRK2, NUSAP1, ODC1, OLFML2B, OMD, OSGIN2, PAPPA, PCDH1, PCDH19, PCOLCE2, PCSK1N, PDLIM1, PEG10, PELI1, PIK3R3, PIM3, PKP1, PLAC9, PLEKHF1, PLEKHM2, PLXDC1, PM20D2, POLR2L, PPP1R14C, PPP1R3C, PRDM1, PRICKLE1, PRRX2, PRXL2A, PTGDS, PTGER2, PTHLH, PTX3, RAB12, RAMP1, RASD1, RBM3, RCAN1, RCAN2, REL, RGN, RGS10, RGS14, RHOB, RILPL1, RPL17, RPL26, RPL34, RPL36A, RPL36A-HNRNPH2, RPL37, RPL37A, RPL38, RPL39, RPS10, RPS10-NUDT3, RPS21, RPS27, RPS28, RPS29, RPS7, RSRP1, S100A1, S100A2, SAMD9, SANBR, SCARF2, SCD5, SCG2, SEC61G, SELENBP1, SERPINA1, SERPINA5, SERPINE2, SERPINI1, SF1, SFRP4, SLC16A9, SLC29A1, SLC2A4RG, SLC35E4, SLC7A2, SMOC1, SMS, SOD2, SOX9, SPON2, SPP1, SPRY2, SPSB1, STEAP3, SUGCT, SYNE3, SYT11, TAGLN, TENT5A, THBS1, TJP2, TNFAIP3, TNFAIP8, TNFRSF21, TNFSF10, TNRC18, TOP2A, TPM1, TPM2, TPX2, TRIM47, TSC22D3, TSPAN15, TSTD1, UCHL1, URGCP-MRPS24, VCAM1, VCAN, WTAP, WWTR1, ZBTB21, ZNF267, ZNF33A, ZNF358, ZNF43, ZNF626

Column: ADHM-14-0-s002.xlsx-Cocu_Cluster_5_st_vs_dyn-GeneId
Genes (481): ABCA1, ABI3BP, ABL2, ACKR3, ACTA2, ADAM12, ADM2, AKT1, ANGPTL4, ANK2, ANKRD10, AOC2, AOC3, APOD, AQP1, ARC, ARID5B, ARL6IP1, ARSI, ASPM, ASPN, ATAD3A, AVIL, BACH2, BARX1, BCL2L11, BCL3, BCL6, BDKRB1, BDNF, BIRC3, BIRC5, BMP2, BMP3, BMP8A, BMP8B, BST2, BTBD2, BTBD6, BTG2, BTG3, C1QTNF8, C1R, C1S, C5AR2, CADM1, CAPN6, CARM1, CBR3, CBX4, CCN2, CCN6, CCNB2, CCNY, CCPG1, CD24, CD83, CDC20, CDH13, CDK1, CDK2AP1, CDKN1B, CDKN3, CDYL2, CENPA, CENPF, CFB, CHAC1, CHAD, CHKA, CKS2, CLEC3A, CLIC3, CLU, CNKSR3, CNMD, COL10A1, COL11A2, COL2A1, COL3A1, COL4A2, COL5A1, COL5A3, COL9A1, COL9A2, COL9A3, COMP, CPE, CPEB2, CPT2, CREBRF, CREM, CRTC2, CSMD2, CSRNP3, CST6, CTSH, CTSW, CX3CL1, CXCL14, CYTL1, DBF4, DBP, DEDD2, DEK, DHRS3, DLGAP5, DNAJB4, DNALI1, DOK1, DPYSL2, DSEL, DTX4, DUSP1, DUSP10, DUSP16, DUSP2, DVL1, ECM1, ECRG4, EFCAB13, EFEMP1, EFHD1, EFNB2, EIF4A2, ELN, EMX2, ENO1, EPYC, EXTL1, F13A1, FAAH, FADS2, FAM110B, FAM43A, FBLN2, FBLN5, FBXO2, FBXO30, FCER1G, FGF1, FGF18, FGFBP2, FGFR2, FJX1, FNDC1, FOS, FOXA2, FOXM1, FOXS1, FRZB, FXYD2, FXYD6-FXYD2, FZD1, FZD8, GALE, GALNT3, GAS1, GAS6, GCHFR, GCNA, GCNT1, GDNF, GEM, GJC1, GLIS3, GOLGA8N, GPRIN3, GPSM2, GPX3, GREM1, GSPT2, GXYLT2, GZF1, H1-2, H1-4, H4C3, HACD4, HCFC1R1, HLA-A, HLA-B, HLA-C, HMOX1, HOPX, HSD17B8, HSPA1B, HSPE1-MOB4, IBSP, ICAM2, ID1, IER3, IER5L, IFI27, IFI44L, IFI6, IFIT1, IFIT3, IFITM2, IGFBP2, IGFBP6, IHH, IL11, ING1, IRAK2, IRF2, IRS1, IRS2, ISG15, ISG20, ISYNA1, ITM2A, ITPKA, IVNS1ABP, JDP2, KCNN4, KHDRBS3, KIAA0040, KIAA1217, KIF13B, KITLG, KLF16, KLF2, KLF7, KLHDC9, KLHL21, KLHL9, KLK4, KLRC2, KRT16, KRT17, LDLRAD4, LENG1, LGALS1, LGALS7, LGALS7B, LGALSL, LHFPL2, LMNB2, LMOD3, LOXL4, LPAR4, LRR1, LRRC61, LSMEM1, LTC4S, LYPLAL1, MACIR, MAD2L1, MAFG, MAP2K3, MAPK10, MATN3, MAZ, MBD2, MDM2, MED7, METRNL, MFGE8, MGLL, MGP, MIA, MMP11, MMP2, MMP3, MMP7, MOXD1, MRPS24, MSMP, MT1A, MT1G, MT1M, MTRES1, MYBL1, MYBL2, N4BP2L1, NAAA, NABP1, NDP, NEK10, NFIL3, NFKB1, NID1, NNAT, NOG, NPDC1, NPW, NR4A2, NR4A3, NRGN, NUSAP1, NXF1, OSER1, PACSIN2, PALS2, PBK, PCDH18, PCF11, PCLAF, PDE4DIP, PDGFD, PDK1, PEG10, PENK, PER2, PGAM2, PGM2L1, PHEX, PHOSPHO1, PIGP, PLA2G2A, PLEKHF1, PLEKHG1, PLEKHM2, PLK2, PLK3, PRDM1, PRICKLE1, PTCH1, PTGDS, PTGER2, PTGER4, PTH1R, PTTG1, PTX3, RAB11FIP4, RAB12, RAC3, RAMP1, RANBP3L, RAPH1, RARB, RASA1, RASD1, RASL11B, RBBP6, RBM3, RBM34, RBP4, RCAN1, REL, RGS17, RHOB, RILPL1, RNASEL, RNF103-CHMP3, RPL17, RPL22L1, RPL31, RPL34, RPL36, RPL36A, RPL36A-HNRNPH2, RPL37, RPL37A, RPL38, RPL39, RPS10-NUDT3, RPS17, RPS21, RPS27, RPS28, RPS29, RRAD, RRM2, RSKR, RSRP1, S100A1, S100B, S100P, SAA1, SAMD9, SCARF2, SCIN, SCRG1, SCUBE3, SDSL, SELENON, SELENOP, SEMA4A, SEPHS2, SERPINA1, SERPINE1, SERPINE2, SERPINI1, SESN2, SGK1, SGMS2, SH3BGR, SHC4, SIX4, SLC13A5, SLC14A1, SLC19A2, SLC1A3, SLC25A44, SLC29A1, SLC2A12, SLC39A1, SLC6A6, SLC7A2, SLPI, SMOC2, SMUG1, SMURF2, SNORC, SNRNP35, SOD3, SOX11, SPDYA, SPINT2, SPON2, SPP1, SPRED1, SPRYD4, SRPX2, SRSF3, SRSF5, ST20-MTHFS, STK26, STMN1, SULF1, SYT11, SYT12, SYT7, TACSTD2, TAF1D, TAGLN, TBX19, TENT4A, TENT5A, TGFA, TGFB2, TGFB3, TGFBI, THAP7, TIAM1, TIFA, TIMP2, TLE4, TMEM100, TMEM102, TMEM158, TMEM233, TMSB10, TMSB15A, TNC, TNFAIP3, TNFAIP8, TNFRSF18, TNFRSF4, TNFRSF6B, TNFSF9, TNNT3, TOP2A, TRIM47, TRIM73, TROAP, TRPV4, TSPAN13, TSPAN31, TSPAN6, TSTD1, TUBA4A, TUFT1, TWIST1, TYMS, UHRF1, UQCC5, VAV3, VEGFB, VEPH1, WTAP, XAF1, ZBTB2, ZCCHC14, ZCCHC2, ZFP36L1, ZNF217, ZNF385B, ZNRF2, ZSWIM6

Column: ADHM-14-0-s002.xlsx-Cocu_Cluster_5_st_vs_dyn-Symbol
Genes (494): ABCA1, ABI3BP, ABL2, ACKR3, ACTA2, ADAM12, ADM2, AKT1, ANGPTL4, ANK2, ANKRD10, AOC2, AOC3, APOD, AQP1, ARC, ARID5B, ARL6IP1, ARSI, ASPM, ASPN, ATAD3A, AVIL, BACH2, BARX1, BCL2L11, BCL3, BCL6, BDKRB1, BDNF, BIRC3, BIRC5, BMP2, BMP3, BMP8A, BMP8B, BST2, BTBD2, BTBD6, BTG2, BTG3, C1QTNF8, C1R, C1S, C5AR2, CADM1, CAPN6, CARM1, CBR3, CBX4, CCN2, CCN6, CCNB2, CCNY, CCPG1, CD24, CD83, CDC20, CDH13, CDK1, CDK2AP1, CDKN1B, CDKN3, CDYL2, CENPA, CENPF, CFB, CHAC1, CHAD, CHKA, CKS2, CLEC3A, CLIC3, CLU, CNKSR3, CNMD, COL10A1, COL11A2, COL1A1, COL1A2, COL2A1, COL3A1, COL4A2, COL5A1, COL5A3, COL6A2, COL6A3, COL9A1, COL9A2, COL9A3, COMP, CPE, CPEB2, CPT2, CREBRF, CREM, CRTC2, CSMD2, CSRNP3, CST6, CTSH, CTSW, CX3CL1, CXCL14, CYTL1, DBF4, DBP, DEDD2, DEK, DHRS3, DLGAP5, DNAJB4, DNALI1, DOK1, DPYSL2, DSEL, DTX4, DUSP1, DUSP10, DUSP16, DUSP2, DVL1, ECM1, ECRG4, EFCAB13, EFEMP1, EFHD1, EFNB2, EIF4A2, ELN, EMX2, ENO1, EPYC, EXTL1, F13A1, FAAH, FADS2, FAM110B, FAM43A, FBLN2, FBLN5, FBXO2, FBXO30, FCER1G, FGF1, FGF18, FGFBP2, FGFR2, FJX1, FNDC1, FOS, FOXA2, FOXM1, FOXS1, FRZB, FXYD2, FXYD6-FXYD2, FZD1, FZD8, GALE, GALNT3, GAS1, GAS6, GCHFR, GCNA, GCNT1, GDNF, GEM, GJC1, GLIS3, GOLGA8N, GPRIN3, GPSM2, GPX3, GREM1, GSPT2, GXYLT2, GZF1, H1-2, H1-4, H2AC18, H2AC19, H4C3, HACD4, HCFC1R1, HLA-A, HLA-B, HLA-C, HMOX1, HOPX, HSD17B8, HSPA1B, HSPE1-MOB4, IBSP, ICAM2, ID1, IER3, IER5L, IFI27, IFI44L, IFI6, IFIT1, IFIT3, IFITM2, IGFBP2, IGFBP6, IHH, IL11, ING1, IRAK2, IRF2, IRS1, IRS2, ISG15, ISG20, ISYNA1, ITM2A, ITPKA, IVNS1ABP, JDP2, KCNN4, KHDRBS3, KIAA0040, KIAA1217, KIF13B, KITLG, KLF16, KLF2, KLF7, KLHDC9, KLHL21, KLHL9, KLK4, KLRC2, KRT16, KRT17, LDLRAD4, LENG1, LGALS1, LGALS7, LGALS7B, LGALSL, LHFPL2, LMNB2, LMOD3, LOXL4, LPAR4, LRR1, LRRC61, LSMEM1, LTC4S, LYPLAL1, MACIR, MAD2L1, MAFG, MAP2K3, MAPK10, MATN3, MAZ, MBD2, MDM2, MED7, MET, METRNL, MFGE8, MGLL, MGP, MIA, MMP11, MMP2, MMP3, MMP7, MOXD1, MRPS24, MSMP, MT1A, MT1G, MT1M, MTRES1, MYBL1, MYBL2, N4BP2L1, NAAA, NABP1, NDP, NEK10, NFIL3, NFKB1, NID1, NNAT, NOG, NPDC1, NPM1, NPW, NR4A2, NR4A3, NRGN, NUSAP1, NXF1, OSER1, PACSIN2, PBK, PCDH18, PCF11, PCLAF, PDE4DIP, PDGFD, PDK1, PEG10, PENK, PER2, PGAM2, PGM2L1, PHEX, PHOSPHO1, PIGP, PLA2G2A, PLEKHF1, PLEKHG1, PLEKHM2, PLK2, PLK3, PRDM1, PRICKLE1, PTCH1, PTGDS, PTGER2, PTGER4, PTH1R, PTTG1, PTX3, RAB11FIP4, RAB12, RAC3, RAMP1, RANBP3L, RAPH1, RARB, RASA1, RASD1, RASL11B, RBBP6, RBM3, RBM34, RBP4, RCAN1, REL, RGS17, RHOB, RILPL1, RNASEL, RNF103-CHMP3, RPL11, RPL17, RPL22L1, RPL26, RPL31, RPL34, RPL36, RPL36A, RPL36A-HNRNPH2, RPL37, RPL37A, RPL38, RPL39, RPL5, RPS10-NUDT3, RPS17, RPS21, RPS27, RPS28, RPS29, RPS7, RRAD, RRM2, RSKR, RSRP1, S100A1, S100B, S100P, SAA1, SAMD9, SCARF2, SCIN, SCRG1, SCUBE3, SDSL, SELENON, SELENOP, SEMA4A, SEPHS2, SERPINA1, SERPINE1, SERPINE2, SERPINI1, SESN2, SF1, SGK1, SGMS2, SH3BGR, SHC4, SIX4, SLC13A5, SLC14A1, SLC19A2, SLC1A3, SLC25A44, SLC29A1, SLC2A12, SLC39A1, SLC6A6, SLC7A2, SLPI, SMOC2, SMUG1, SMURF2, SNORC, SNRNP35, SOD2, SOD3, SOX11, SPDYA, SPINT2, SPON2, SPP1, SPRED1, SPRYD4, SRPX2, SRSF3, SRSF5, ST20-MTHFS, STK26, STMN1, SULF1, SYT11, SYT12, SYT7, TACSTD2, TAF1D, TAGLN, TBX19, TENT4A, TENT5A, TGFA, TGFB2, TGFB3, TGFBI, THAP7, TIAM1, TIFA, TIMP2, TLE4, TMEM100, TMEM102, TMEM158, TMEM233, TMSB10, TMSB15A, TNC, TNFAIP3, TNFAIP8, TNFRSF18, TNFRSF4, TNFRSF6B, TNFSF9, TNNT3, TOP2A, TRIM47, TRIM73, TROAP, TRPV4, TSPAN13, TSPAN31, TSPAN6, TSTD1, TUBA4A, TUFT1, TWIST1, TYMS, UHRF1, UQCC5, VAV3, VEGFB, VEPH1, WTAP, XAF1, ZBTB2, ZCCHC14, ZCCHC2, ZFP36L1, ZNF217, ZNF385B, ZNRF2, ZSWIM6

Column: ADHM-14-0-s002.xlsx-ch_Cluster_1_st_vs_dyn-GeneId
Genes (66): AKR1B1, AKR1C2, AZGP1, C3, CD83, CEMIP, CH25H, CHAC2, CP, CXCL2, CXCL3, EIF4A3, ELN, FOS, FOSL1, FOXQ1, FXYD2, FXYD6-FXYD2, GPR68, GPX3, H1-2, HILPDA, HOMER1, HOXB2, HSPB6, IGFBP3, JMY, JUNB, MMP13, MMP7, MT1X, MYL5, NR4A2, OSER1, PDK4, PEBP4, PEG10, PENK, PER2, PRG4, PTGDS, RANBP3L, RPL36A, RPL36A-HNRNPH2, RPS27, RRP7A, RSRP1, S100A1, S100A2, SCX, SERPINA5, SERPINE2, SGK1, SLC35E4, SNORC, STX1A, TFPI2, TIMP4, TMT1A, TSPAN1, TXNIP, UCHL1, VCAN, VEGFA, ZFP36, ZFP36L2

Column: ADHM-14-0-s002.xlsx-ch_Cluster_1_st_vs_dyn-Symbol
Genes (67): AKR1B1, AKR1C2, AZGP1, C3, CD83, CEMIP, CH25H, CHAC2, CP, CXCL2, CXCL3, EIF4A3, ELN, FOS, FOSL1, FOXQ1, FXYD2, FXYD6-FXYD2, GPR68, GPX3, H1-2, H2AC18, HILPDA, HOMER1, HOXB2, HSPB6, IGFBP3, JMY, JUNB, MMP13, MMP7, MT1X, MYL5, NR4A2, OSER1, PDK4, PEBP4, PEG10, PENK, PER2, PRG4, PTGDS, RANBP3L, RPL36A, RPL36A-HNRNPH2, RPS27, RRP7A, RSRP1, S100A1, S100A2, SCX, SERPINA5, SERPINE2, SGK1, SLC35E4, SNORC, STX1A, TFPI2, TIMP4, TMT1A, TSPAN1, TXNIP, UCHL1, VCAN, VEGFA, ZFP36, ZFP36L2

Column: ADHM-14-0-s002.xlsx-ch_Cluster_2_st_vs_dyn-GeneId
Genes (222): ADAMTS12, ADAMTS6, ADIRF, ADM, AKR1B1, ARC, ARID5A, ARRDC3, ASS1, ATF4, ATOH8, BCL2A1, BHLHE40, BRD2, BTBD2, C2CD4A, C2CD4B, C3orf52, CBX4, CCL7, CCN1, CD83, CD9, CDKN1C, CEMIP, CFAP210, CITED2, CLEC3B, COL1A1, COL1A2, COL3A1, CP, CREB5, CRY2, CST6, CTHRC1, CXCL1, CXCL14, CXCL8, DAPL1, DENND3, DNAJB1, DNAJB4, EGR1, EMP1, EPHB3, ERO1B, EZH2, F3, FABP3, FBXO2, FOS, FOSB, FOSL1, FSCN3, FST, FXYD2, FXYD6-FXYD2, GADD45A, GCHFR, GCNA, GDF15, GXYLT2, H1-2, H2AC20, H2AX, H2AZ1, H4C3, HERPUD1, HEXIM1, HHIP, HILPDA, HLA-DRA, HMCN1, HMOX1, HSD11B1, HSPA1A, HSPA1B, HSPB7, HSPH1, IER2, IER5L, IFI27, IFI6, IFITM1, IGDCC4, IGFBP3, IL11, ING1, INHBA, INTS2, INTS6, IQCJ-SCHIP1, IQCN, IRF1, IRS2, ISG20, JMY, JUN, JUNB, KCNMA1, KLF2, KLHL15, KLHL21, LDLRAD4, LIF, LOXL4, LRRFIP1, LTC4S, MEDAG, MEX3A, MEX3B, MFSD2A, MGP, MIDEAS, MKNK2, MMP1, MMP11, MMP14, MMP3, MRNIP, MT1F, MT1X, MTFP1, MYLIP, NABP1, NFATC2, NQO1, NR1D1, NR2F1, NTRK2, NXF1, OLFM2, OLFML2A, OSER1, OTUD1, OXTR, PACSIN2, PCDH18, PCSK1, PEG10, PENK, PER2, PHGDH, PIM3, PIR, PLA2G2A, PLEKHG2, PODN, POLG2, POLR2J3, POSTN, PPM1D, PPP1R10, PPP1R3C, PRELP, PRRX2, PTGES, RAC3, RAMP1, RANBP3L, RASD1, RBBP6, RBM3, RBM34, RCAN1, RELB, RELT, RGCC, RPL36A, RPL36A-HNRNPH2, RPL37, RPS27, RPS29, RSRP1, S100A1, S100A2, S100A4, S100B, SAMD11, SELENON, SEMA4A, SERPINA1, SERPINA5, SERPINE2, SERPINI1, SFRP1, SGK1, SH3BGRL3, SH3PXD2A, SIX4, SLC25A44, SLC38A2, SMAP2, SMIM5, SNORC, SOCS3, SOD3, SORCS2, SOX11, SPATA2L, SRGN, SRSF5, TAC1, TBC1D10A, TBX18, TENT5C, TGFB3, TIMP3, TLE4, TMEM255B, TNFAIP8, TNFRSF1B, TSTD1, TTYH3, TXNIP, UBXN7, UCHL1, UQCC5, VEGFA, ZBTB10, ZFP36

Column: ADHM-14-0-s002.xlsx-ch_Cluster_2_st_vs_dyn-Symbol
Genes (226): ADAMTS12, ADAMTS6, ADIRF, ADM, AKR1B1, ARC, ARID5A, ARRDC3, ASS1, ATF4, ATOH8, B2M, BCL2A1, BHLHE40, BRD2, BTBD2, C2CD4A, C2CD4B, C3orf52, CBX4, CCL7, CCN1, CD83, CD9, CDKN1C, CEMIP, CFAP210, CITED2, CLEC3B, COL1A1, COL1A2, COL3A1, COL6A2, CP, CREB5, CRY2, CST6, CTHRC1, CXCL1, CXCL14, CXCL8, DAPL1, DENND3, DNAJB1, DNAJB4, EGR1, EMP1, EPHB3, ERO1B, EZH2, F3, FABP3, FBXO2, FOS, FOSB, FOSL1, FSCN3, FST, FXYD2, FXYD6-FXYD2, GADD45A, GCHFR, GCNA, GDF15, GXYLT2, H1-2, H2AC20, H2AX, H2AZ1, H4C3, HERPUD1, HEXIM1, HHIP, HILPDA, HLA-DRA, HMCN1, HMOX1, HSD11B1, HSPA1A, HSPA1B, HSPB7, HSPH1, IER2, IER5L, IFI27, IFI6, IFITM1, IGDCC4, IGFBP3, IL11, ING1, INHBA, INTS2, INTS6, IQCJ-SCHIP1, IQCN, IRF1, IRS2, ISG20, JMY, JUN, JUNB, KCNMA1, KLF2, KLHL15, KLHL21, LDLRAD4, LIF, LOXL4, LRRFIP1, LTC4S, MEDAG, MEX3A, MEX3B, MFSD2A, MGP, MIDEAS, MKNK2, MMP1, MMP11, MMP14, MMP3, MRNIP, MT1F, MT1X, MTFP1, MYLIP, NABP1, NFATC2, NQO1, NR1D1, NR2F1, NTRK2, NXF1, OLFM2, OLFML2A, OSER1, OTUD1, OXTR, PACSIN2, PCDH18, PCSK1, PEG10, PENK, PER2, PHGDH, PIM3, PIR, PLA2G2A, PLEKHG2, PODN, POLG2, POLR2J3, POSTN, PPM1D, PPP1R10, PPP1R3C, PRELP, PRRX2, PTGES, RAC3, RAMP1, RANBP3L, RASD1, RBBP6, RBM3, RBM34, RCAN1, RELB, RELT, RGCC, RPL11, RPL26, RPL36A, RPL36A-HNRNPH2, RPL37, RPS27, RPS29, RSRP1, S100A1, S100A2, S100A4, S100B, SAMD11, SELENON, SEMA4A, SERPINA1, SERPINA5, SERPINE2, SERPINI1, SFRP1, SGK1, SH3BGRL3, SH3PXD2A, SIX4, SLC25A44, SLC38A2, SMAP2, SMIM5, SNORC, SOCS3, SOD3, SORCS2, SOX11, SPATA2L, SRGN, SRSF5, TAC1, TBC1D10A, TBX18, TENT5C, TGFB3, TIMP3, TLE4, TMEM255B, TNFAIP8, TNFRSF1B, TSTD1, TTYH3, TXNIP, UBXN7, UCHL1, UQCC5, VEGFA, ZBTB10, ZFP36

Column: ADHM-14-0-s002.xlsx-ch_Cluster_3_st_vs_dyn-GeneId
Genes (157): ACTG2, ADAMTS1, ADGRA2, AKR1B1, ANKRD37, ARHGAP18, ARID5A, ASGR1, ATAD5, AVIL, BHLHE40, BTG2, C2CD4B, C3, CBX4, CCN3, CCN6, CCNYL1, CD24, CD74, CH25H, CITED2, CNPY3, COL5A3, COMP, CPB1, CRIP1, CRYAB, CRYGS, CX3CL1, DDIT4, DPT, DUSP2, EFNA2, FAAH, FABP4, FBXO2, FMO1, FOSL1, FRZB, FSCN3, FXYD2, FXYD6-FXYD2, GAS6, GDF15, GDF5, GEMIN7, GJB2, H1-1, H1-2, H2AC17, H2AC20, H4C3, HEXIM1, HILPDA, HLA-DMA, HLA-DPA1, HMOX1, HSPA1A, HSPA1B, IFI27, IFI44L, IFI6, IFIH1, IFIT1, IFIT3, IFITM1, IGFBP2, ISG15, ISG20, ISM1, ISYNA1, JAM2, KCNMA1, KRT17, LIF, LRIF1, MEGF10, MEGF6, MEST, MFSD2A, MGP, MGST1, MIA, MICAL2, MIDEAS, MMP1, MMP11, MMP14, MMP7, MT1E, MT1F, MT1X, MT2A, MX1, NFATC2, NINJ1, NPW, NR1D1, OLFML2A, PDK1, PDLIM3, PENK, PIM3, PLK2, PROCR, PRSS35, PRX, RANBP3L, RBM3, RBP4, RIPK2, RPL36A, RPL36A-HNRNPH2, RPL37, RPL37A, RPL38, RPL39, RPS21, RPS27, RPS29, RSRP1, RUNX2, S100B, SAMD9, SCARF2, SCRG1, SCUBE2, SERPINA1, SERPINA3, SERPINA5, SERPINE2, SERTAD1, SFRP1, SFRP2, SFRP4, SH3PXD2A, SLC20A1, SLC25A44, SNRNP35, SORCS2, SRGN, STEAP3, STX2, SVEP1, SYT7, TCTA, TMEM158, TMEM255B, TNFAIP3, TNFAIP8, TSTD1, UCHL1, UNC5B, UQCC5, WNT2B, WNT7B

Column: ADHM-14-0-s002.xlsx-ch_Cluster_3_st_vs_dyn-Symbol
Genes (163): ACTG2, ADAMTS1, ADGRA2, AKR1B1, ANKRD37, ARHGAP18, ARID5A, ASGR1, ATAD5, AVIL, B2M, BHLHE40, BTG2, C2CD4B, C3, CBX4, CCN3, CCN6, CCNYL1, CD24, CD74, CH25H, CITED2, CNPY3, COL1A1, COL5A3, COL6A2, COMP, CPB1, CRIP1, CRYAB, CRYGS, CX3CL1, DDIT4, DPT, DUSP2, EFNA2, FAAH, FABP4, FBXO2, FMO1, FOSL1, FRZB, FSCN3, FXYD2, FXYD6-FXYD2, GAS6, GDF15, GDF5, GEMIN7, GJB2, H1-1, H1-2, H2AC17, H2AC20, H4C3, HEXIM1, HILPDA, HLA-DMA, HLA-DPA1, HMOX1, HSPA1A, HSPA1B, IFI27, IFI44L, IFI6, IFIH1, IFIT1, IFIT3, IFITM1, IGFBP2, ISG15, ISG20, ISM1, ISYNA1, JAM2, KCNMA1, KRT17, LIF, LRIF1, MEGF10, MEGF6, MEST, MFSD2A, MGP, MGST1, MIA, MICAL2, MIDEAS, MMP1, MMP11, MMP14, MMP7, MT1E, MT1F, MT1X, MT2A, MX1, NCOR2, NFATC2, NINJ1, NPW, NR1D1, OLFML2A, PDK1, PDLIM3, PENK, PIM3, PLK2, PROCR, PRSS35, PRX, RANBP3L, RBM3, RBP4, RIPK2, RPL11, RPL26, RPL36A, RPL36A-HNRNPH2, RPL37, RPL37A, RPL38, RPL39, RPS21, RPS27, RPS29, RSRP1, RUNX2, S100B, SAMD9, SCARF2, SCRG1, SCUBE2, SERPINA1, SERPINA3, SERPINA5, SERPINE2, SERTAD1, SFRP1, SFRP2, SFRP4, SH3PXD2A, SLC20A1, SLC25A44, SNRNP35, SORCS2, SRGN, STEAP3, STX2, SVEP1, SYT7, TCTA, TMEM158, TMEM255B, TNFAIP3, TNFAIP8, TSTD1, UCHL1, UNC5B, UQCC5, WNT2B, WNT7B

Column: ADHM-14-0-s002.xlsx-ch_Cluster_4_st_vs_dyn-GeneId
Genes (631): A1BG, ABHD14A, ACAT2, ACTA2, ACTB, ACTG1, ACTG2, ACTN1, ADAM12, ADAMTS1, ADM, AHNAK, AHR, AKR1B1, AKR1C1, AKR1C2, AKT1, ALDH6A1, ALPK2, ANGPTL4, ANGPTL7, ANKRD37, APOD, APOE, AQP1, ARC, ARHGEF10, ARID3A, ARRDC3, ARSL, ASGR1, ASNS, ASPM, ATF3, ATP13A2, ATP2B1, AXIN2, BAG5, BCL10, BCL3, BMAL2, BMP4, BORCS8, BRD2, BST1, BTG2, C11orf96, C1QL1, C1QTNF1, CADM1, CAMKK1, CAPN6, CAPS, CARD6, CAVIN1, CBS, CBX4, CCDC112, CCDC24, CCN2, CCN3, CCN5, CCN6, CCNB1, CCNB2, CD14, CD248, CD320, CD83, CDA, CDC42EP2, CDH13, CDKN2C, CDO1, CENPE, CENPF, CH25H, CHAD, CHI3L2, CHIC2, CHST6, CILP, CIMAP1B, CIMAP3, CITED2, CLDN7, CLIC3, CLU, CNFN, CNN1, CNN2, CNPY2, CNPY3, CNPY4, CNTN1, COL11A1, COL12A1, COL14A1, COL15A1, COL16A1, COL1A1, COL2A1, COL4A2, COL5A1, COL5A3, COL6A1, COL6A2, COL6A3, COL9A2, COMP, CORIN, CPED1, CREB3L2, CRIP1, CRTAC1, CRYAB, CRYGS, CSRP1, CTDSPL, CTH, CTSC, CTSS, CX3CL1, CXCL12, CYP51A1, CYS1, CYTL1, DDIT4, DEK, DHCR24, DIAPH3, DKK3, DNAJC30, DNALI1, DOK6, DPP4, DPT, EBP, ECM1, EDEM1, EGFLAM, EGR3, EHD4, EIF4A2, ELMO1, ELOVL6, ENO1, ENPP2, EPHX2, EPSTI1, EZH2, FAAH, FABP3, FADS1, FADS2, FADS3, FAM117A, FAM180A, FAM180B, FAM20C, FAM43A, FASN, FBLN7, FBXO2, FDFT1, FDPS, FGF13, FGFBP2, FHIT, FIBIN, FLNA, FLNB, FOS, FOSL1, FOXM1, FRZB, FSCN3, FUCA1, FXYD1, FXYD2, FXYD6, FXYD6-FXYD2, FYB1, FZD1, GABBR2, GADD45B, GADD45G, GAL3ST4, GAPDH, GAS6, GASK1B, GCHFR, GCNA, GDF15, GDNF, GFOD1, GGT5, GLIS2, GORAB, GPC4, GPM6B, GPR137B, GPRC5A, GPRC5C, GPX3, GREM1, GRP, GSTA4, GSTO2, GUCY1B1, H1-2, H1-5, H2AC17, H2AC20, H4C3, HAAO, HACD4, HAS2, HCFC1R1, HES1, HEXIM1, HHIPL2, HILPDA, HLA-DMA, HLA-DPA1, HMGA1, HMGCR, HMGCS1, HMOX1, HOPX, HS6ST1, HSPA1A, HSPA1B, HSPB1, HSPB7, HSPG2, HSPH1, HYAL2, ICAM2, IDI1, IER5L, IFI27, IFI30, IFI44L, IFI6, IFIT1, IFIT3, IFITM1, IFITM10, IFITM2, IGF1, IGFBP2, IGFBP6, IGFBP7, IL11, INPP5A, INSIG1, IQCN, IRF7, IRX3, ISG15, ISG20, ISYNA1, ITGB1, ITGB2, ITM2A, ITM2B, JAM2, JDP2, KCNK15, KCNMA1, KCTD15, KIAA1549L, KLHL4, KLRD1, LAGE3, LAMB3, LAMC2, LBX2, LCTL, LGALS1, LGI2, LIF, LIMCH1, LIMS2, LMNA, LOC102724560, LOC728392, LOXL2, LOXL4, LRIF1, LSS, LY6K, LYNX1, LYRM1, MALL, MAMDC2, MANF, MANSC1, MAPK11, MAZ, MCOLN3, MDK, ME3, MEDAG, MEGF6, MEOX2, MEST, MFAP5, MGP, MGST1, MIA, MICAL2, MIDEAS, MKNK2, MMAB, MMP11, MMP23B, MMP3, MOCOS, MRGPRF, MRNIP, MRPL23, MRPS6, MSC, MSLN, MSMO1, MSMP, MSX1, MT1E, MT1F, MT1G, MT1H, MT1M, MT1X, MT2A, MTCL1, MTHFD2, MTHFD2L, MTSS1, MVD, MVK, MX1, MYBL1, MYH9, MYL9, MYLK, MYOF, NABP1, NDN, NEFH, NFATC2, NHSL2, NHSL3, NIBAN2, NINJ1, NKAIN4, NKD1, NPC2, NPW, NR4A1, NR4A2, NR4A3, NT5DC2, NTM, NTRK2, NUDT1, NXN, NXT1, OAS3, P4HA3, PAK3, PAPSS1, PAQR4, PBXIP1, PCK2, PCLAF, PCOLCE2, PDE4B, PDE4D, PDK1, PDLIM3, PENK, PGAM2, PGAM4, PHGDH, PHLDA1, PHYHD1, PIEZO2, PIGP, PLAAT3, PLAAT4, PLBD1, PLEC, PLEKHA2, PLEKHG2, PLK2, PLPP1, PLPP5, PM20D2, PODN, POLG2, POLR2L, POLR3G, POSTN, PPP1R14C, PPP1R3C, PRC1, PRG4, PRICKLE1, PROCR, PRR4, PRRG4, PRRX2, PRSS23, PRSS35, PRXL2A, PRXL2B, PSAT1, PTER, PTGER4, PTH1R, PTHLH, PTK7, PTN, PTPN22, PTTG1, PXYLP1, PYCR1, QPCT, R3HDML, RAB3B, RABGAP1, RAC3, RAMP2, RARRES2, RBM3, RCAN1, RDH10, RELT, RFLNB, RFPL4B, RGS17, RIGI, RIPK2, RNASET2, RNF103-CHMP3, RNF167, RPL17, RPL22L1, RPL27, RPL35, RPL36A, RPL36A-HNRNPH2, RPL37, RPL37A, RPL38, RPL39, RPS10-NUDT3, RPS21, RPS27, RPS29, RRAD, RRAGD, RSPO2, RSPO3, RSRP1, RUNX2, S100A1, S100A2, S100A6, S100B, SAMD9, SAP30, SAT1, SCARA3, SCARF2, SCD, SCN1B, SCRG1, SELENBP1, SELENON, SELENOP, SEMA4A, SEMA7A, SERPINA1, SERPINA3, SERPINA5, SERPINE2, SERPINI1, SERTAD1, SERTAD4, SFRP1, SFRP2, SGK1, SH3PXD2A, SHMT2, SLC16A3, SLC1A3, SLC1A5, SLC20A1, SLC25A44, SLC29A1, SLC2A4RG, SLC30A1, SLC38A3, SLC41A3, SLC5A3, SLC7A11, SLITRK6, SLPI, SMAD7, SMKR1, SMOC1, SMOC2, SMYD3, SNORC, SNRNP35, SOCS1, SOCS3, SOD3, SORCS2, SOX5, SOX9, SPAG4, SPEG, SPINT2, SPON2, SPRYD4, SPSB1, SPTLC3, SQLE, SREBF2, SRGN, SRPX2, SRSF3, SSBP3, ST3GAL5, ST8SIA1, STEAP3, STEAP4, STING1, STK17A, STK17B, STX2, STXBP5, SUGCT, SULF1, SYNC, SYNE3, SYNM, SYT11, SYT7, SYTL2, TAGLN, TAMALIN, TCEAL2, TCTA, TEAD3, TENM2, TENT5C, TET3, TEX29, TFPI, TFPI2, TGFBI, THBS2, TK1, TLE2, TLE4, TLR3, TM2D1, TMEM119, TMEM158, TMEM179B, TMEM200B, TMEM255B, TMEM26, TMEM50B, TMEM97, TNFAIP6, TNFAIP8, TNFRSF11B, TNFRSF18, TNFRSF21, TNFSF10, TNNT3, TOB1, TP53I11, TP53I3, TPCN2, TPM1, TPM2, TPM4, TPX2, TRA2B, TRAF5, TRIB3, TRIM7, TRPS1, TSPAN1, TSPAN13, TSPAN18, TSPAN2, TSPAN6, TSPYL4, TSTD1, TUBA1B, TUBB3, TUBB4B, TWF2, TXNIP, TYMS, UBALD2, UBE2S, UQCC5, USP54, UST, UTRN, VAMP8, VCAM1, WDR83OS, WNT7B, WWC1, WWTR1, ZBTB2, ZBTB20, ZFAND6, ZFP36, ZNF136, ZNF780A
